Paper: PMC9482323
Gene lists read by software from the paper's tables and supplementary files (Rummagene). Names were converted to human gene symbols, whatever the organism studied; row order is not kept.

Column: 13148_2022_1332_MOESM2_ESM.xlsx-S7_H1_CpGmodels-Unnamed_2; 13148_2022_1332_MOESM2_ESM.xlsx-S9_H1_CpGmodels_Sens-Unnamed_2; 13148_2022_1332_MOESM2_ESM.xlsx-S10_H1_CpGmodels_Non-Sensitized-Unnamed_2; 13148_2022_1332_MOESM2_ESM.xlsx-S11_H1_CpGmodels_MALE-Unnamed_2; 13148_2022_1332_MOESM2_ESM.xlsx-S12_H1_CpGmodels_FEMALE-Unnamed_2
Caption: cell-type proportions, Body-Mass-Index (BMI), socio-economic status (SES), and air pollution, defined as nitrogen dioxide (NO**2**)  Additional file 2. Supplementary Tables S2-S14
Genes (62): AGPS, ANKFY1, ANXA2, ASB2, ASNSD1, ATXN2L, BNIP3L, C1orf174, CCL18, CLEC12A, CLEC4C, CPEB3, CTSG, CYBRD1, DCTN1, DHX30, DICER1, DIP2C, DNAH17, DOCK1, DOP1B, ELOVL7, GAPVD1, GLP2R, GPI, HMGA1, IL5RA, INTS9, ITPKB, KCNH2, KIAA0319L, LFNG, METRNL, MFSD6, MGAT3, MGAT4A, MITF, MORN2, MPP2, NDUFS2, NISCH, NME9, NVL, PDE6H, PMP22, PRKG2, RAB20, RBM17, RBM24, SCN2A, SCOC, SGMS1, SLC31A2, STAU1, SUSD6, TEX2, TFR2, TMBIM1, TOLLIP, WWOX, ZNF862, ZSWIM5

Column: 13148_2022_1332_MOESM2_ESM.xlsx-S14_H1_CpGmodels_BAMSE-Unnamed_2
Caption: cell-type proportions, Body-Mass-Index (BMI), socio-economic status (SES), and air pollution, defined as nitrogen dioxide (NO**2**)  Additional file 2. Supplementary Tables S2-S14
Genes (60): AGPS, ANKFY1, ANXA2, ASB2, ASNSD1, BNIP3L, C1orf174, CCL18, CLEC12A, CLEC4C, CPEB3, CTSG, CYBRD1, DCTN1, DHX30, DICER1, DIP2C, DNAH17, DOCK1, DOP1B, ELOVL7, GAPVD1, GLP2R, GPI, HMGA1, IL5RA, INTS9, ITPKB, KCNH2, KIAA0319L, LFNG, METRNL, MFSD6, MGAT3, MGAT4A, MITF, MORN2, MPP2, NDUFS2, NISCH, NME9, NVL, PDE6H, PMP22, PRKG2, RAB20, RBM17, RBM24, SCN2A, SCOC, SGMS1, STAU1, SUSD6, TEX2, TFR2, TMBIM1, TOLLIP, WWOX, ZNF862, ZSWIM5
